Paper: PMC8486564
Source: Rummagene, which extracts columns of genes from supplementary tables. Genes are given as human symbols even where the study used another organism, and not in the table's order.

Column: MOL2-15-2752-s002.docx-0-Protein
Caption: that exhibited the highest phosphorylation fold changes in LCN2‐control vs LCN2‐silenced SUM149 cells (Table **S1**)  Table S1. Top kinases predicted to be activated based on kinase‐substrate interactions of differentially phosphorylated proteins  Click here for additional data file
Genes (10): IKBKB RPS6KA4 SRPK2 DYRK1B CHUK FGFR4 PDPK1 CSNK1D MAP3K14 STK3

Column: MOL2-15-2752-s003.docx-0-Protein
Caption: cells (Table S1). Based on the set of predicted activated kinases (Tables S1 and **S2**)  Table S2. Top kinases predicted to be activated based on kinase‐substrate and protein‐protein interaction analysis of differentially phosphorylated proteins across 10 different knowledge bases  Click here for additional data file
Genes (10): PIM1 MTOR MAPK1 MAPK8 MAPKAPK2 MAPK9 RPS6KB1 CDK1 RAF1 PDGFRB
